Source: Rummagene, which extracts columns of genes from supplementary tables. Genes are given as human symbols even where the study used another organism, and not in the table's order.

Genes (11): PARP9, IFITM1, RAMP1, SKP2, IFI44L, EPSTI1, DDX60, RADIL, COL21A1, MX1, TMEM9B
Column: cm9-134-1310-s003.xlsx-Sheet1-Genes
Caption: Supplemental Digital Content

Paper: PMC8183694
